Paper: PMC3812171
Source: Rummagene, which extracts columns of genes from supplementary tables. Genes are given as human symbols even where the study used another organism, and not in the table's order.

Column: pone.0077142.pdf-1-1991
Genes (20): REN, PTAFR, EGFR, KDR, MMP13, ALOX5, NPY5R, ELANE, LTB4R, F10, TBXA2R, SRD5A1, F2, MMP1, TEK, CA2, CCR3, MMP9, AKR1A1, MMP2

Column: pone.0077142.pdf-1-1992
Genes (20): CTSS, MMP13, LTB4R, F2, KDR, C5AR1, MMP1, NPY5R, ALOX5, DRD3, ELANE, CRHR1, CELA1, EGFR, REN, F10, CTSG, PTAFR, TBXA2R, MAPK14

Column: pone.0077142.pdf-1-1993
Genes (19): F10, ADORA2A, CELA1, REN, SRD5A1, F2, MMP13, CCR3, LTB4R, ALOX5, PPARA, CRHR1, MAPK14, EGFR, ELANE, KDR, TACR1, SRD5A2, PTAFR

Column: pone.0077142.pdf-1-1994
Genes (20): PTAFR, SRC, REN, KDR, ADRA1A, ALOX5, TACR1, TRPV1, HTR2A, EGFR, TACR2, CNR1, SRD5A1, MMP13, ELANE, F2, F10, MAPK14, MC4R, PPARA

Column: pone.0077142.pdf-1-1995
Genes (20): PPARG, KDR, CNR1, ELANE, MAPK14, TACR1, PPARA, MMP13, F10, SRD5A1, LTB4R, REN, PTGS1, F2, CNR2, EGFR, EDNRA, ALOX5, PTGS2, TRPV1

Column: pone.0077142.pdf-1-1996
Genes (18): TACR1, DRD2, KDR, CNR2, DRD4, HTR2A, HTR2C, BACE1, EDNRB, CNR1, TACR2, REN, F10, DRD3, EDNRA, F2, EGFR, F7

Column: pone.0077142.pdf-1-1997
Genes (20): TACR1, CNR2, KDR, F2, TACR2, PPARA, EDNRA, EDNRB, HTR6, MMP1, ELANE, DRD3, EGFR, OPRM1, CNR1, F10, HRH3, MC4R, DRD4, DRD2

Column: pone.0077142.pdf-1-1998
Genes (20): REN, MMP1, MMP9, HRH3, OPRM1, F10, MAPK14, TACR2, BDKRB1, F2, TACR1, CNR2, EGFR, DRD2, CNR1, CTSD, BACE1, HTR6, MET, MMP13

Column: pone.0077142.pdf-1-1999
Genes (20): F2, EGFR, CNR1, TACR1, GCK, TACR2, ELANE, JAK3, CNR2, MMP1, F10, PIK3CG, OPRM1, MMP9, HSD11B1, MMP13, JAK1, JAK2, HRH3, MC1R

Column: pone.0077142.pdf-1-2000
Genes (19): MAPK14, MMP13, F10, HTR6, JAK2, MMP2, JAK3, PDE10A, TACR1, MMP1, CNR2, F2, KDR, HSD11B1, PDE5A, KCNH2, CNR1, EGFR, MMP9
